Paper: PMC12719610
Source: Rummagene, which extracts columns of genes from supplementary tables. Genes are given as human symbols even where the study used another organism, and not in the table's order.

Column: FSN3-13-e71341.nxml-TABLE_1-Antibody_name
Genes (11): SLC7A11, IDO1, GAPDH, NCOA4, HCK, MRC1, ATG3, GPX4, MAP1LC3B, FTH1, CD163
